Paper: PMC3937269 (part 1 of 2)
Source: Rummagene, which extracts columns of genes from supplementary tables. Genes are given as human symbols even where the study used another organism, and not in the table's order.

Column: pgen.1004201.s019.xlsx-Sheet1-Table_S17_siRNA_and_TaqMan_assays_and_the_degree_of_siRNA_inhibition
Caption: (down- or up-regulated at a false-discovery rate (FDR)<0.1; Table 3 and Tables S8 and **S17**  siRNA and TaqMan assays and the degree of siRNA inhibition.(XLSX)  Click here for additional data file
Genes (8): ADORA2A, HMGB1, HMGB2, KMT2E, PPARA, PPARG, SRSF10, XRN2

Column: pgen.1004201.s010.xlsx-Sheet1-Unnamed_1
Caption: single nucleotide polymorphisms (SNPs) affecting the expression of the human orthologs of those genes (**Tables S8**)  Human orthologs for PCL-responsive mouse genes and network connections at week 30.(XLSX)  Click here for additional data file
Genes (213): ABCD2, ACACA, ACACB, ACADL, ACADS, ACLY, ACOT11, ACP5, ACSF2, ACSF3, ACSL1, ACSL5, ACSM3, ACSS1, ACSS2, ACSS3, ACVR1C, ADGRL4, ADHFE1, ADIPOQ, ADIPOR2, ADISSP, ADRB3, ADTRP, AGPAT3, AIFM2, AKAP1, ANGPT1, ANGPTL4, APOC1, APOO, AQP7, ASPG, ASPNAT, B3GALT2, C11orf71, CA13, CD1D, CD36, CDKN2C, CEBPA, CHCHD3, CHD7, CHN1, CIB2, COQ3, COQ8A, COX7A1, COX7B, COX7C, CPT2, CRAT, CYC1, CYCS, CYP2B6, DDHD2, DDR2, DHDH, DHRS7, DLAT, DLC1, DLEC1, DNAJA3, DNAJC15, DPAGT1, DVL2, DYNLL1, EBF2, ECHDC1, EHHADH, ELOVL3, ELOVL6, ENTPD5, FAH, FANCA, FASN, FFAR4, GAPDH, GBP6, GPAM, GPD2, GPRC5B, GPRC5C, GPT, HADHA, HCAR1, HDDC3, HIBCH, HIPK2, HMGB3, IFI27L2, IMPA2, ITIH5, ITPK1, ITPR2, KCNK3, KDR, KLB, KLHDC7A, LAMB1, LETM1, LETMD1, LGALS12, LGALS3BP, LIPE, LONP1, LPCAT3, LSM4, MARCKS, MCCC1, MCRIP2, ME1, MECR, MET, MGLL, MGST1, MMD, MME, MMP14, MOGAT1, MPC2, MPZL2, MRAP, MRPL34, MYL1, MYO5C, NDUFS1, NECTIN2, NELL2, NRP2, NSDHL, NTRK2, OTOP1, PANK1, PAQR9, PARM1, PC, PCDHB16, PCK1, PDE3B, PDE8A, PDHX, PDK4, PEX11A, PFKFB3, PFKL, PGD, PGM2, PHOSPHO1, PIM1, PLAAT3, PLBD1, PLIN1, PLIN2, PLIN5, PM20D1, PPARA, PPARG, PPP1R3B, PPP2R1B, PPP2R5A, PRELID3B, PRKAR2B, PROCA1, PRXL2A, PTGES, PTPN4, PYGL, RAD9B, RASSF6, RBM47, RETN, RETSAT, RFLNB, RNF144A, RNF213, RTN4IP1, RTP4, RUVBL2, RXRG, SFXN5, SH2B2, SHTN1, SLC16A1, SLC22A23, SLC25A1, SLC25A35, SLC2A5, SLC36A2, SLC44A3, SLTM, SUCNR1, TACO1, TBC1D31, TDRKH, TDRP, TENM4, THRSP, TIMM8A, TKT, TMEM182, TMEM268, TMEM45B, TMEM79, TMEM94, TSHR, TSPAN12, TSPAN18, UCK1, UCP1, UCP3, VAT1L, VWA8

Column: pgen.1004201.s013.xlsx-Sheet1-Unnamed_1
Caption: affecting the expression of the human orthologs of those genes (Tables S8, S9, S10, **S11**)  Human orthologs for Regression reactive mouse genes at week 30.(XLSX)  Click here for additional data file
Genes (46): ANXA8, ANXA8L1, ATP5MC2, BMAL1, CCNB1, CD3G, CD52, CD5L, CD8A, CD8B, CIART, COX7C, CXCR4, DBP, DNTT, H1-5, H2BC14, H2BC15, H2BC5, LCN2, LGALS3, MMP12, MYL5, MYL7, PRG4, PTGS2, RAG1, RPL13, RPL15, RPL23A, RPL29, RPL37A, RPL7A, RPS23, RPS28, RPS4X, RPS4Y1, RPS4Y2, S100A4, SAA1, SERPINA3, SPP1, STMN1, TIMP1, TOP2A, VCAM1

Column: pgen.1004201.s014.xlsx-Sheet1-Unnamed_1
Caption: the expression of the human orthologs of those genes (Tables S8, S9, S10, S11, **S12**)  Human orthologs for Regression reactive mouse genes at week 40.(XLSX)  Click here for additional data file
Genes (1493): AACS, ABCA1, ABCB10, ABCB8, ABCC3, ABCD3, ABCG1, ABCG2, ABHD15, ABHD6, ABLIM3, ABTB2, ACAA1, ACAA2, ACACA, ACACB, ACAD10, ACAD11, ACAD8, ACADL, ACADM, ACADS, ACAT1, ACAT2, ACBD4, ACLY, ACO1, ACO2, ACOT1, ACOT11, ACOT2, ACOT4, ACOX1, ACSF2, ACSF3, ACSL1, ACSL5, ACSM3, ACSS1, ACSS2, ACSS3, ACVR1C, ADAM10, ADAM8, ADAMTS1, ADAP2, ADCK1, ADCY10, ADGRE1, ADGRG6, ADGRL4, ADHFE1, ADIPOQ, ADIPOR2, ADISSP, ADORA1, ADORA2A, ADRA1A, ADRB3, ADTRP, AFAP1, AFG1L, AFG3L2, AGL, AGPAT2, AGPAT3, AIF1, AIFM1, AIFM2, AIM2, AK2, AKAP1, AKT2, ALAD, ALB, ALDH1A1, ALDH1L1, ALDH2, ALDH3B2, ALDH4A1, ALDH5A1, ALDH6A1, ALDH9A1, ALDOA, ALDOB, ALG12, ALOX5AP, AMACR, AMBP, AMMECR1, AMY1A, AMY1B, AMY1C, AMY2A, AMY2B, ANGPTL4, ANGPTL8, ANKEF1, ANKRD23, ANPEP, ANXA1, ANXA4, ANXA8, ANXA8L1, AOAH, AOPEP, APBA3, APBB1IP, APEX2, APH1A, APMAP, APOA2, APOBEC1, APOC1, APOC3, APOE, APOO, AQP7, ARHGAP11A, ARHGAP11B, ARHGAP25, ARHGAP26, ARHGAP30, ARHGAP9, ARHGDIB, ARHGEF12, ARL11, ARMC6, ARMCX4, ARPC5, ARRB2, ARRDC3, ASB2, ASNS, ASPG, ASPN, ASPNAT, ATAD2, ATAD3A, ATAD3B, ATAD3C, ATG4D, ATP10D, ATP1A2, ATP1B1, ATP2B1, ATP5F1A, ATP5F1B, ATP5F1D, ATP6V0D2, ATP6V1B2, ATPAF2, ATPSCKMT, ATXN2, AUH, B3GALNT1, B3GALT2, B4GALT5, B4GALT6, BAG4, BCAP29, BCAT2, BCHE, BCKDHA, BCKDHB, BCKDK, BCL2A1, BCL2L11, BCL2L13, BCS1L, BDH1, BET1L, BEX1, BEX2, BGLAP, BHLHE40, BHMT, BKGD, BLNK, BLTP3A, BMAL1, BMP4, BMP6, BMX, BOLA3, BOP1, BPNT1, BSCL2, BST1, BST2, BTG1, BTK, BTNL9, BUB1B, BYSL, C11orf86, C14orf180, C17orf58, C18orf54, C19orf12, C19orf38, C1QA, C1QB, C1QC, C1QTNF3, C1QTNF9, C1QTNF9B, C1S, C1orf198, C3AR1, C4A, C4B, C5AR1, C6orf136, C6orf62, C8orf34, CA4, CA5B, CAPG, CAPZA1, CARD16, CARD18, CARNMT1, CASP1, CASP4, CASP5, CASQ1, CBX4, CCDC117, CCDC69, CCL13, CCL14, CCL15, CCL18, CCL19, CCL2, CCL23, CCL3, CCL3L1, CCL3L3, CCL8, CCNA2, CCNB1, CCNB2, CCNG2, CCR2, CCR5, CCR9, CD109, CD14, CD163, CD163L1, CD180, CD1B, CD1D, CD1E, CD200R1, CD200R1L, CD24, CD300A, CD300LB, CD300LD, CD300LF, CD300LG, CD33, CD37, CD38, CD4, CD47, CD48, CD52, CD53, CD5L, CD63, CD68, CD80, CD83, CD84, CD86, CD8A, CD8B, CD93, CDCA7L, CDIP1, CDKN3, CDNF, CDO1, CDS1, CEBPA, CEBPD, CECR2, CERS6, CFI, CHAD, CHCHD10, CHCHD3, CHCHD4, CHMP1B, CHPT1, CIAO3, CIAPIN1, CIART, CIB2, CIDEA, CIDEC, CIP2A, CLEC12A, CLEC14A, CLEC1B, CLEC3A, CLEC4A, CLEC4C, CLEC4D, CLEC5A, CLEC6A, CLEC7A, CLIC5, CLPB, CLPP, CLYBL, CMTM5, CNNM2, CNTNAP1, COA5, COASY, COL5A2, COL8A1, COLGALT2, COQ10A, COQ5, COQ6, COQ9, CORO1A, CORO2A, COTL1, COX10, COX15, COX5B, COX7A1, COXFA4L3, CPA3, CPEB3, CPT1B, CPT2, CRABP2, CRAT, CRELD1, CRELD2, CRISPLD2, CRLS1, CRY1, CS, CSAD, CSF1R, CSF2RA, CSF2RB, CSPG4, CSTB, CTHRC1, CTSC, CTSF, CTSH, CTSK, CTSL, CTSS, CTSV, CX3CL1, CXADR, CXCL13, CXCL16, CXCR4, CYB5B, CYB5D2, CYBA, CYBB, CYC1, CYCS, CYFIP2, CYP1B1, CYP2B6, CYP2D6, CYP2D7, CYP2U1, CYP4A11, CYP4A22, CYP4F3, CYP51A1, CYTH1, CYTH4, CYTIP, DAGLA, DAGLB, DBF4, DBI, DBP, DBT, DCLK1, DCUN1D2, DDAH1, DDHD2, DECR1, DERL1, DGAT1, DGAT2, DHCR24, DHDH, DHRS3, DHRS4, DHRS4L2, DHRS7, DHRS7B, DIO2, DIPK1B, DIS3L, DLAT, DLD, DLST, DNAAF9, DNAJA3, DNAJB2, DNAJB5, DNAJC10, DNAJC11, DNAJC28, DNASE1L1, DNASE2, DNTT, DOCK2, DPEP2, DPYD, DTX2, DUS2, DUSP10, DUSP4, DVL2, EBF2, EBF3, ECH1, ECHDC1, ECHDC3, ECHS1, ECSIT, ECT2, EDC4, EDN1, EFHD1, EFNB1, EHHADH, EIF4E3, ELMO1, ELMOD3, ELOVL3, ELOVL5, ELOVL6, EMC10, EMCN, EMILIN2, EML2, ENO1, ENTPD2, ENTPD4, ENTPD5, ENTPD6, ERAL1, ERBB4, ESD, ESRRA, ETFB, ETFDH, EVI2B, EXOSC4, F13A1, F3, FABP1, FABP3, FADS3, FAH, FAM107A, FAM110B, FAM111A, FAM111B, FAM120C, FAM3C, FANCL, FAS, FASN, FASTK, FASTKD1, FASTKD4, FBLN2, FBLN7, FBP1, FBP2, FBXL22, FBXW10, FCER1G, FCGR2A, FCGR2B, FCGR2C, FCGR3A, FCGR3B, FDPS, FH, FITM2, FKBP4, FKBP5, FLRT2, FMN1, FMO3, FN3K, FN3KRP, FNDC1, FOLR2, FOLR3, FOXRED1, FRMD4A, FRMD4B, FSTL3, FTL, FUCA2, FXYD5, FYB1, G6PD, GADD45A, GALC, GALNT16, GALNT6, GALNT7, GATB, GATD3, GBE1, GBP5, GC, GCDH, GCNT1, GDA, GDF3, GDPD1, GFM1, GFM2, GFRA2, GGH, GHITM, GID4, GJA1, GJA5, GK, GLA, GLTP, GMPR, GNE, GNGT2, GNMT, GNPAT, GOT1, GPAM, GPAT4, GPC4, GPD1, GPD2, GPI, GPIHBP1, GPM6A, GPNMB, GPR137B, GPR65, GPRASP2, GPRC5B, GPSM2, GPT, GPX3, GPX4, GRIA4, GRIP2, GRK3, GRK5, GSTM1, GSTM2, GTF2IRD1, GUSB, GYPC, GYS2, H1-1, H1-2, H1-5, H2AC15, H2AC4, H2AC7, H2AC8, H2BC12, H2BC14, H2BC15, H2BC5, H3C1, H3C10, H3C11, H3C12, H3C14, H3C15, H3C2, H3C3, H3C4, H3C6, HACD4, HADH, HADHA, HADHB, HAGH, HAVCR2, HBEGF, HCAR1, HCK, HDDC3, HDHD2, HEMK1, HEPH, HEXA, HEXIM1, HGF, HIBADH, HIBCH, HIGD2A, HK2, HK3, HLA-A, HLA-C, HMGB1, HMGB2, HMGCS1, HMGN2, HMOX1, HNRNPA1, HNRNPA1L2, HNRNPA3, HOXB2, HP, HPD, HPDL, HPGD, HPGDS, HPR, HPSE, HPX, HS6ST2, HSD11B1, HSD11B1L, HSD17B12, HSD17B4, HSD17B7, HSDL2, HSPA1A, HSPA1B, HSPA5, HSPA6, HSPA8, HSPA9, HSPD1, HSPH1, HTR2A, HTR2B, HVCN1, HYAL1, HYOU1, IDH3A, IDH3B, IDH3G, IFI16, IFIT3, IFT20, IGSF6, IGSF9, IKZF1, IL10RA, IL11RA, IL13RA1, IL15RA, IL17RE, IL1RN, IL2RG, IL33, IL36R, IL3RA, IL7R, ILDR2, IMMP2L, IMMT, IMPA2, IMPDH1, INPP4A, INPP5A, INPP5D, INSIG1, INSR, IRF5, IRF6, IRS1, ISCA1, ISCA2, ISM1, ISYNA1, ITGA4, ITGA7, ITGA9, ITGAM, ITGAX, ITGB2, ITGB3, ITIH4, ITIH5, ITPK1, IVD, JPH2, KBTBD11, KCNA1, KCNB1, KCNK3, KCNK6, KCNQ4, KCTD16, KDR, KIAA1191, KIF11, KIF20A, KIF21A, KIF23, KIF26B, KIF2C, KLB, KLHDC7A, KLHL26, KLHL6, KNG1, KYAT3, L3HYPDH, LACC1, LAIR1, LAIR2, LAMB2, LANCL3, LAPTM5, LAT2, LAYN, LBH, LCN2, LCP1, LCP2, LCTL, LDHA, LDHB, LDHD, LENEP, LEP, LETM1, LETMD1, LGALS12, LGALS3, LGALS4, LGR6, LHFPL2, LIAS, LIFR, LILRA6, LILRB1, LILRB2, LILRB3, LILRB4, LIMCH1, LIMS2, LIPA, LIPE, LIPT1, LMAN2L, LMCD1, LMF1, LNX2, LONP1, LONP2, LONRF3, LPCAT2, LPCAT3, LPIN1, LPXN, LRPPRC, LRRC24, LRRC39, LSMEM2, LSS, LUM, LY86, LY9, LY96, LYN, LYNX1, LYZ, MACROD1, MAFB, MAL2, MAMDC2, MAN2A1, MAP1A, MAP3K7CL, MAP6, MAPT, MARCHF1, MARCKSL1, MAT1A, MATCAP2, MAVS, MCAM, MCCC1, MCCC2, MCEE, MCOLN2, MCTP1, MCUB, MDH2, ME1, ME3, MECR, MED7, METTL1, METTL3, MFN2, MFSD1, MFSD8, MGLL, MIEF1, MIF4GD, MIGA2, MILR1, MIMS1, MIPEP, MKI67, MLXIPL, MLYCD, MMAA, MMAB, MMACHC, MMD, MME, MMP12, MMP13, MMP15, MMP19, MMP27, MMP28, MMP9, MMRN2, MNDA, MPEG1, MPZL2, MRAP, MRC1, MRM3, MRPL2, MRPL37, MRPL38, MRPL4, MRPL44, MRPL45, MRPL49, MRPS23, MRPS27, MRPS5, MRPS7, MRTFB, MS4A14, MS4A4A, MS4A6A, MS4A6E, MS4A7, MSANTD3, MSANTD3-TMEFF1, MSMO1, MSR1, MT1A, MT1B, MT1E, MT1G, MT1H, MT1M, MT2A, MTCH2, MTHFD1, MTHFD1L, MTO1, MTOR, MTX3, MUL1, MUSTN1, MYH6, MYL1, MYL2, MYO1F, MYO1G, MYO5A, MYO5C, MYO9A, MYOF, NAALADL2, NABP1, NAIP, NARF, NAV2, NCALD, NCEH1, NCF1, NCF2, NCF4, NCKAP1L, NCOA4, NCR2, NDRG3, NDUFA10, NDUFA8, NDUFA9, NDUFAB1, NDUFB5, NDUFC1, NDUFS1, NDUFS2, NDUFS3, NDUFS7, NDUFV1, NDUFV3, NEK2, NKIRAS1, NMNAT1, NOP16, NPAS2, NPL, NPM1, NREP, NRG4, NRN1, NSDHL, NTF3, NTRK2, NTRK3, NUCLEOLIN, NUDT12, NUDT13, NUDT15, NUDT7, ODAD4, OGDH, OPA1, OPA3, OPLAH, OR1E1, OR1E2, OR5M9, ORM1, ORM2, ORMDL3, OSBPL3, OSBPL8, OSMR, OSTM1, OTOP1, OTULINL, OXNAD1, P2RX1, P2RX5, P2RY14, P2RY6, P4HA1, P4HA2, PAH, PALD1, PALM2AKAP2, PALMD, PANK1, PAPPA2, PAQR9, PARP6, PARPBP, PAXX, PBXIP1, PC, PCCA, PCCB, PCDH11X, PCDH11Y, PCID2, PCK1, PCLAF, PCYOX1L, PCYT2, PDE2A, PDE4D, PDHA1, PDHB, PDHX, PDK1, PDK2, PDK4, PDLIM1, PDP2, PDPN, PDZD2, PECAM1, PEG3, PENK, PER1, PER2, PEX10, PEX11A, PEX14, PEX16, PEX19, PEX5, PEX6, PFKFB1, PFKFB3, PFKL, PFKM, PFKP, PGAM1, PGD, PGM1, PHB1, PHB2, PHLDA3, PHOSPHO1, PHYH, PIK3AP1, PIK3CG, PIK3R5, PILRA, PILRB, PIM1, PIP4K2A, PIP5K1B, PISD, PKHD1L1, PKM, PLA2G4A, PLA2G7, PLAAT1, PLAC8, PLAU, PLBD1, PLD3, PLEK, PLEKHH3, PLIN1, PLIN5, PLPP1, PLXNC1, PM20D1, PMF1, PMVK, PNLDC1, PNPLA2, PNPLA3, POLD2, POLDIP2, POLR1B, POMGNT1, POMT1, POMT2, POPDC2, PPA1, PPARA, PPARG, PPARGC1A, PPARGC1B, PPCDC, PPDPF, PPIC, PPIF, PPP1R10, PPP1R1A, PPP1R2, PPP1R3B, PPP1R3C, PPP1R3D, PPP2R1B, PPP2R5A, PRAMEF1, PRAMEF10, PRAMEF11, PRAMEF12, PRAMEF13, PRAMEF14, PRAMEF15, PRAMEF17, PRAMEF18, PRAMEF19, PRAMEF2, PRAMEF20, PRAMEF22, PRAMEF4, PRAMEF5, PRAMEF6, PRAMEF7, PRAMEF8, PRAMEF9, PRC1, PRCP, PRDM6, PRDX1, PRDX3, PREB, PRELID3B, PRG2, PRKAA2, PRKACA, PRKACG, PRKAR2B, PRKCB, PRKCE, PRKCH, PROCA1, PROCR, PROS1, PRUNE2, PRXL2A, PSTPIP1, PTAFR, PTGDS, PTGER3, PTGES, PTGES2, PTGR2, PTGS2, PTPN4, PTPN6, PTPRB, PTPRC, PTPRE, PTPRJ, PTPRZ1, PXMP4, PYGB, PYGL, PYGM, PYHIN1, RAC2, RACGAP1, RAD23A, RAD9B, RAG1, RAI14, RAP2C, RAPGEF5, RARB, RARRES1, RASA1, RASD1, RASGEF1B, RASL11A, RASL12, RASSF3, RBBP8, RBL1, RBM3, RBP4, RDH13, REEP6, RELL1, RENBP, RETREG3, RETSAT, RFLNB, RGCC, RGS1, RGS10, RGS7, RGS7BP, RHOT2, RMDN3, RMND1, RNASE2, RNASE3, RNASE4, RNASEH2B, RNF128, RNF144A, RNF144B, RNF145, RNF149, RNF167, RNF24, RNLS, RPL15, RPL19, RPL29, RPL5, RPL7A, RPLP0, RPS13, RPS25, RRAD, RREB1, RRM2, RTN4IP1, RUVBL2, RWDD3, RXRG, RYR2, S100A4, S1PR1, SAA1, SAMD9, SAMD9L, SAMHD1, SAMM50, SAT1, SBK1, SBSPON, SC5D, SCD, SCHIP1, SCUBE3, SDC3, SDCBP, SDHA, SDHB, SDHC, SDHD, SDR39U1, SEBOX, SEC14L4, SEC14L6, SEC31B, SELE, SELP, SELPLG, SEMA3A, SEMA4C, SEMA4D, SEPHS2, SERPINA1, SERPINA3, SERPINB1, SERPINB6, SERPINH1, SFRP1, SFXN5, SGF29, SGK1, SGTA, SH2B2, SH2D1B, SH3BGRL3, SHMT1, SIRPA, SIRPB1, SIRPD, SIRPG, SIRT3, SIX5, SLA, SLAMF7, SLC11A1, SLC15A3, SLC16A1, SLC1A1, SLC1A3, SLC1A5, SLC20A2, SLC22A23, SLC24A3, SLC25A1, SLC25A10, SLC25A11, SLC25A13, SLC25A19, SLC25A20, SLC25A22, SLC25A26, SLC25A34, SLC25A35, SLC25A38, SLC25A39, SLC25A42, SLC25A44, SLC27A2, SLC2A1, SLC2A4, SLC2A5, SLC36A2, SLC37A2, SLC43A3, SLC44A3, SLC46A3, SLC5A3, SLC5A6, SLC7A11, SLC7A7, SLCO2A1, SLCO4A1, SLFN11, SLFN12, SLFN12L, SLFN13, SLURP1, SMARCA2, SMARCB1, SMC4, SMIM19, SMPDL3B, SMYD5, SNRPA, SNTB1, SNX5, SOAT1, SOD2, SORCS2, SORT1, SOST, SOX4, SPARCL1, SPC25, SPHKAP, SPI1, SPIDR, SPP1, SPRY1, SPSB3, SPTLC2, SQLE, SREBF1, SREBF2, SRL, SRPRB, ST3GAL3, ST3GAL5, STAP1, STARD7, STAT5A, STIMATE, STIMATE-MUSTN1, STIP1, STK40, STMN1, STOM, STRADB, SUCLA2, SUCLG1, SUOX, SUPV3L1, SUSD2, SYK, TALDO1, TARS2, TBC1D24, TBC1D4, TBL1XR1, TCIM, TCIRG1, TDRP, TEC, TECR, TENM4, TESK1, TF, TFB1M, TGFB1, THRA, THRSP, TIFA, TIMCC, TIMM23, TIMM23B, TIMM50, TIMMDC1, TIMP1, TKT, TLCD1, TLCD4, TLCD5, TLE5, TLR1, TLR10, TLR2, TLR7, TLR8, TM4SF19, TMED4, TMEFF1, TMEM109, TMEM120B, TMEM135, TMEM143, TMEM154, TMEM165, TMEM176A, TMEM182, TMEM186, TMEM204, TMEM43, TMEM45B, TMEM50B, TMEM79, TMEM88, TMEM91, TMEM94, TMEM97, TMSB10, TNFAIP2, TNFAIP3, TNFAIP8, TNFRSF12A, TNFRSF1B, TNFRSF21, TOB1, TOM1, TOM1L2, TOMM40, TOMM40L, TOP2A, TPD52, TPM4, TPPP, TPX2, TRAF4, TRAP1, TRARG1, TREM2, TRIM16, TRIM59, TRMT61A, TSC22D3, TSHR, TSPAN11, TSPAN12, TSPAN15, TSPAN18, TSPAN4, TSPAN8, TSPAN9, TTC38, TTC7B, TTC9, TTLL7, TTR, TUB, TUBA8, TUFM, TXN2, TXNL4B, TXNRD2, TYROBP, TYSND1, UBAC1, UBE2F, UBQLN4, UCK1, UCK2, UCMA, UCP1, UCP2, UCP3, UNC119, UNC45A, UNC93B1, UQCC1, UQCC6, UQCRC1, UQCRC2, URB1, UROS, USP10, USP20, VASN, VAV1, VCAM1, VCAN, VEGFA, VEGFB, VGLL4, VSIG4, VSIR, VTN, VWA8, VWF, WDR1, WDR77, WDR90, WDTC1, WEE1, XBP1, XRCC6, YWHAG, ZBTB1, ZBTB16, ZIM2, ZMAT1, ZNF268, ZNF69

Column: pgen.1004201.s011.xlsx-Sheet1-Unnamed_1
Caption: polymorphisms (SNPs) affecting the expression of the human orthologs of those genes (Tables S8, **S9**)  Human orthologs for PCL-responsive mouse genes and network connections at week 40.(XLSX)  Click here for additional data file
Genes (1075): AACS, ABCA6, ABCA8, ABCB8, ABHD14B, ABHD15, ABLIM3, ACAA2, ACACA, ACACB, ACAD10, ACAD11, ACADL, ACADM, ACADS, ACAT1, ACAT2, ACLY, ACO1, ACOT11, ACOX1, ACP1, ACP5, ACSF2, ACSF3, ACSL1, ACSL5, ACSM3, ACSS1, ACSS2, ACSS3, ACVR1C, ADAMTS1, ADCY5, ADGRL2, ADGRL4, ADHFE1, ADIPOQ, ADIPOR2, ADISSP, ADORA1, ADORA2A, ADPRHL1, ADRA1A, ADRA1D, ADRB3, ADTRP, AFG1L, AFG3L2, AGPAT2, AGPAT3, AIFM1, AIFM2, AK2, AKAP1, AKAP19, AKAP6, AKR7A2, AKT2, AKT3, ALAD, ALDH1L1, ALDH3B2, ALDH4A1, ALDH6A1, ALMS1, AMIGO2, AMMECR1, ANAPC4, ANGPTL4, ANGPTL7, ANKRD12, ANKRD45, ANP32B, ANP32E, AP1B1, APH1A, APOC1, APOO, APPL1, AQP7, ARFIP1, ARFIP2, ARHGAP26, ARHGEF12, ARPP19, ARRDC3, ARSI, ASNS, ASPG, ASPN, ASPNAT, ATG3, ATP11C, ATP13A3, ATP1A3, ATP5F1A, ATP5F1B, ATP5F1D, ATP5MK, ATP5PB, ATP5PO, ATPAF2, ATPSCKMT, B3GALT2, BAG4, BCKDHA, BCKDHB, BCL2L13, BCL3, BCLAF1, BHLHE41, BICD1, BIRC2, BLTP1, BLTP3A, BMAL1, BMP3, BMP4, BMP6, BMX, BSCL2, BTG2, BTNL9, BYSL, C11orf71, C14orf180, C19orf12, C1QTNF9, C7, CA13, CA4, CA5B, CACNA2D1, CAMK2N1, CAP2, CASP12, CAT, CAV2, CBX3, CCDC68, CCL7, CCL8, CCNC, CCR2, CD163, CD1D, CD209, CD24, CD2AP, CD300LG, CD5L, CD74, CD79A, CD79B, CDC14A, CDH11, CDH18, CDKL5, CDKN2B, CEBPA, CECR2, CEMIP, CES3, CETN3, CFD, CFP, CHCHD10, CHCHD3, CHIC1, CHL1, CHMP1B, CHPF2, CHPT1, CIB2, CIDEA, CIDEC, CIITA, CIRBP, CIRSR, CITED2, CLEC10A, CLEC14A, CLEC1A, CLEC4M, CLEC9A, CLPB, CLYBL, CMBL, CMC4, CMTM5, CNN3, CNOT4, COASY, COMT, COQ10B, COQ5, COQ6, COQ8A, COQ9, COX5A, COX5B, COX7A1, CPT2, CRAT, CREBRF, CRELD2, CRLS1, CRY1, CS, CSAD, CSHL1, CSMD3, CSPP1, CSRP2, CTDSP2, CTDSPL2, CTSA, CWF19L2, CXCL10, CYB561, CYB5R4, CYC1, CYP2B6, CYP2U1, CYP39A1, CYS1, CYTH3, DBI, DBP, DCBLD2, DCTN6, DDHD2, DDR2, DDX3X, DECR1, DEK, DENND4A, DEPTOR, DERL1, DGAT1, DGAT2, DHCR7, DHDH, DHRS7, DHRS7B, DIAPH2, DIP2C, DIPK1B, DLAT, DLC1, DLST, DMD, DNAJA2, DNAJA3, DNAJB6, DNAJC1, DNAJC10, DNAJC13, DNAJC15, DNAJC28, DNAJC8, DNAL1, DOCK10, DPAGT1, DPYD, DSEL, DTNA, DTX2, DUSP1, DUSP12, DUSP4, DVL2, DYNC2H1, DYNLT3, EBF3, ECH1, ECHDC1, ECHDC3, ECHS1, ECI1, ECM2, ECSIT, EEF2K, EFNA5, EFNB1, EHBP1, EHHADH, EID1, EIF2A, EIF2S1, EIF2S2, EIF3E, EIF3J, EIF5A2, EIF5B, ELMO1, ELOVL3, ELOVL6, EMCN, ENAH, ENO1, ENPP4, ENTPD1, ENTPD5, ENTPD6, EPAS1, EPHA3, EPHX1, EPHX2, ERRFI1, ESF1, ESRRA, ESYT2, ETFB, ETFBKMT, ETFDH, ETV1, FABP3, FABP4, FADS3, FAH, FAM107A, FAM135A, FAM171B, FAM43A, FAM81A, FANCA, FASN, FASTKD4, FBP2, FBXL7, FCGR1A, FCHO2, FFAR2, FFAR4, FGF13, FGL2, FIBIN, FITM2, FKBP5, FLCN, FLNB, FMO2, FMO3, FMO4, FOLH1, FOXC1, FOXN3, FOXRED1, G6PD, GABRA3, GAL3ST2, GAL3ST3, GALE, GALNT1, GALNT15, GATD3, GBP5, GC, GCNT1, GDF10, GFM1, GFM2, GFRA1, GHITM, GKAP1, GLS, GLS2, GLT8D2, GNPAT, GOLIM4, GPAM, GPAT4, GPATCH8, GPBP1, GPD1, GPD2, GPIHBP1, GPR155, GPR161, GPR21, GPRC5B, GPT, GPX3, GPX4, GRIA1, GRIA4, GRK3, GRM3, GSTA4, GTF2IRD1, GUCY1A2, GUCY1B1, GULP1, GYPC, GYS2, H2AC15, H2BC14, HACD2, HACE1, HADH, HADHA, HADHB, HAS1, HAT1, HCAR1, HDDC3, HEMK1, HEY2, HHIP, HK2, HLA-A, HLA-C, HLA-DMA, HLA-DMB, HLA-DQA1, HLA-DRB1, HLA-DRB5, HLF, HMCN1, HMGB1, HMGB2, HMGCS1, HMGN2, HMGN3, HNRNPA1, HNRNPA1L2, HNRNPA3, HNRNPD, HOOK2, HOXC8, HPDL, HPX, HS3ST6, HSD11B1, HSD17B12, HSD17B4, HSDL2, HSPA5, HSPA9, HSPB7, HSPH1, HTR1B, HYOU1, ID2, ID4, IDH1, IDH3A, IDH3B, IDH3G, IFI27L1, IFI27L2, IFIT2, IFIT3, IFT57, IFT80, IKZF5, IL1B, IL22, IL4R, IMMP2L, IMMT, IMPA2, IMPDH1, INSIG1, INTS6L, IP6K2, IQCB1, IRX4, ITIH5, ITPRIPL2, IVD, JADE2, JAK3, KANSL1L, KBTBD11, KCNA5, KCNAB1, KCNB1, KCNK3, KCNMB1, KCNT2, KDM6A, KDR, KHSRP, KIF21A, KIF2A, KITLG, KLB, KLF6, KLF9, KLHDC7A, KLHL23, KLHL38, KLK10, KMO, KMT2E, KNG1, KRT79, L3HYPDH, LAMB1, LCN2, LCTL, LDHA, LDHB, LDHD, LEPR, LETM1, LETMD1, LGALS12, LGALS3BP, LIFR, LILRB4, LIMS1, LIPE, LMAN2L, LONP1, LONRF1, LONRF3, LPCAT3, LPIN1, LPP, LRCH2, LRG1, LRRC25, LRRC40, LRRCC1, LSM14A, LTC4S, LTN1, LYSMD2, LZTFL1, MACO1, MAL2, MAPRE1, MAPRE2, MARCHF7, MARVELD1, MATR3, MAVS, MCCC1, MCCC2, MCM6, MCRIP2, MDH2, ME3, MECR, MFSD11, MGLL, MGST1, MIER1, MIGA2, MINDY2, MIOS, MLEC, MLH1, MLXIPL, MLYCD, MMAB, MMACHC, MMD, MMD2, MME, MMP15, MMP3, MMP9, MN1, MOB4, MOGAT1, MORF4L1, MPC2, MPV17L, MPZL2, MRAP, MRPL17, MRPL37, MRPL38, MRPS12, MRPS27, MRPS7, MRTFB, MTDH, MTERF1, MTHFD1L, MTO1, MUSTN1, MYD88, MYL2, MYLK4, MYO9A, MYORG, MYSM1, NAA38, NAA50, NAAA, NAALADL2, NABP1, NAE1, NANOS2, NCAPG2, NDUFA10, NDUFA8, NDUFA9, NDUFB4, NDUFB5, NDUFB9, NDUFS1, NDUFS2, NDUFS3, NDUFS4, NDUFS7, NDUFV1, NDUFV3, NECTIN2, NELL2, NET1, NEXN, NFIA, NFIB, NFIL3, NFS1, NIBAN1, NIPAL2, NKAPD1, NOL3, NOS2, NOX4, NPAS2, NPM1, NPTN, NPY1R, NQO1, NR1D1, NR1H3, NR2F2, NR3C2, NRG4, NRP2, NSDHL, NSUN5, NT5C3A, NTRK2, NUCLEOLIN, NUDT11, NUDT13, NUDT7, NXN, OGDH, OGN, OLIG1, OPLAH, OR5M3, ORMDL3, OSR1, OTOP1, OXSR1, PALS1, PANK1, PAQR9, PARD3B, PARM1, PC, PCCA, PCCB, PCDH9, PCDHGA5, PCGF1, PCGF5, PCK1, PCP4L1, PCYT2, PDCL, PDCL3, PDE2A, PDHA1, PDHB, PDHX, PDK4, PDZD2, PECAM1, PER1, PER2, PER3, PERP, PEX11A, PEX16, PEX5, PEX6, PFKFB1, PFKFB3, PFKL, PGAP3, PGD, PGM2, PGM2L1, PGM5, PHACTR1, PHACTR4, PHB1, PHB2, PHC3, PHLDA3, PHLDB2, PHOSPHO1, PHYH, PIAS1, PIBF1, PIGP, PIK3IP1, PIM1, PKIA, PLA1A, PLA2G4A, PLAAT3, PLBD1, PLCB4, PLCL1, PLCXD3, PLD1, PLD4, PLIN1, PLIN2, PLIN5, PLXNA1, PM20D1, PMPCA, PNCK, PNPLA2, PNPLA3, POGLUT3, POLA1, POMT1, POMT2, PON1, PPA1, PPARA, PPARG, PPARGC1A, PPARGC1B, PPBP, PPEF1, PPIF, PPIP5K1, PPP1R12A, PPP1R15B, PPP1R1A, PPP1R2, PPP1R3C, PPP1R3D, PPP2R1B, PRDM5, PRDX3, PRICKLE3, PRKAR2A, PRKAR2B, PROCA1, PROCR, PRPF38B, PRR15, PRXL2A, PSMB9, PTGER3, PTGES, PTGES2, PTGR2, PTMA, PTPN3, PTPRB, PTX3, PYGL, QSER1, RAB11FIP2, RAD9B, RAMAC, RAMP2, RAP1GAP, RAPGEF5, RASA1, RASD1, RASD2, RASL11A, RBM24, RBM25, RBM3, RBM47, RBMS1, RBMS3, RBPMS, REEP6, RESF1, RETN, RETREG3, RETSAT, RFLNB, RGCC, RGS1, RGS7BP, RHOBTB1, RMDN3, RNASEH2B, RNF144A, RNF145, RNF19A, RNMT, ROBO4, ROCK1, RPL10, RPL12, RPL15, RPL17, RPL23, RPL23A, RPL26, RPL29, RPL30, RPL31, RPL36A, RPL36AL, RPL5, RPL6, RPL9, RPS12, RPS13, RPS18, RPS25, RPS6, RRAS, RREB1, RSBN1, RSPO3, RTN4IP1, RUVBL2, RXRG, S1PR3, SAMD4A, SAMD9L, SAMTOR, SANBR, SASH3, SBNO2, SCAPER, SCARB1, SCN2A, SCOC, SCP2, SCTR, SDF2L1, SDHA, SDHB, SDHC, SDHD, SEC14L4, SEMA3D, SEMA4A, SEMA4B, SEPTIN7, SERPINA12, SERPINB8, SERPINI1, SFR1, SFT2D3, SFXN5, SGCD, SGCE, SH2B2, SH2D1A, SH3BGR, SHMT1, SHPK, SIRPB1, SIX1, SKA2, SLC16A1, SLC19A1, SLC1A3, SLC22A23, SLC25A1, SLC25A20, SLC25A22, SLC25A24, SLC25A35, SLC25A42, SLC25A44, SLC2A4, SLC2A5, SLC36A2, SLC38A11, SLC44A3, SLC46A1, SLC4A7, SLC52A1, SLC5A6, SLC6A2, SLC7A7, SLC8A1, SLF1, SLF2, SLMAP, SMARCA2, SMARCA5, SMC4, SMC5, SMC6, SMCHD1, SMPD1, SMPDL3B, SOAT2, SOCS2, SOCS3, SOCS6, SOD2, SORCS2, SOX14, SP140, SP4, SPATA6, SPATA7, SPON2, SPOPL, SREBF1, SRSF10, SRSF3, SRSF5, SSH2, SSPN, STAT5A, STEAP4, STK17B, STRADB, STRBP, SUCLA2, SUCLG1, SUMO1, SUMO2, SUZ12, SYCP2, SYDE2, SYNM, SYNPO2, SYPL1, SYT12, SYVN1, TACO1, TAF10, TAF9B, TAFA1, TALDO1, TAOK1, TAX1BP3, TBC1D13, TBC1D19, TBC1D4, TBX18, TC2N, TCAP, TCF15, TDRP, TEF, TENM4, TENT5A, TERF1, TFRC, TGFB1I1, TGFBRAP1, THOC2, THRSP, THSD4, THUMPD1, TIPIN, TKT, TLCD1, TLCD3B, TLK1, TLK2, TLR7, TMEM120A, TMEM120B, TMEM123, TMEM135, TMEM143, TMEM14C, TMEM182, TMEM200B, TMEM268, TMEM37, TMEM45B, TMEM47, TMEM79, TMEM88, TMEM94, TMPO, TMTC1, TMTC2, TOMM40L, TP53INP1, TPT1, TRAF4, TRAP1, TRARG1, TRDMT1, TRIM23, TRIM33, TRMT13, TRMU, TRPM7, TSC22D3, TSHR, TSPAN12, TSPAN15, TSPAN18, TSPAN2, TSPO, TST, TTC14, TTC3, TTLL7, TUBA8, TUBGCP5, TUFM, TUG1, TXNDC16, TXNRD2, TYSND1, UBE2V2, UBXN2B, UCHL5, UCK1, UCMA, UCP1, UCP3, UNC119, UPF2, UQCC1, UQCRC1, UQCRC2, UQCRQ, USP53, USP54, UST, VAT1L, VBP1, VEGFA, VGLL4, VIT, VNN2, VPS13A, VTN, VWA8, VWC2, WDFY4, WDR44, WEE1, WNT5A, XPO1, XRCC5, XRN1, YWHAG, ZBTB1, ZBTB16, ZBTB32, ZBTB44, ZC2HC1A, ZC3H12C, ZC3H15, ZMPSTE24, ZMYM4, ZNF107, ZNF124, ZNF280D, ZNF627, ZNF638, ZNF808, ZRANB1, ZRANB2
